Paper: PMC7517635
Gene lists read by software from the paper's tables and supplementary files (Rummagene). Names were converted to human gene symbols, whatever the organism studied; row order is not kept.

Column: 12862_2020_1685_MOESM1_ESM.xlsx-Table_S3-Table_S3_mtDNA_statistics
Caption: To explore how mitonuclear interactions contribute to phenotypic differences in S. cerevisiae, we chose **1**  Additional file 1: Table S1. Strain table. Table S2. SNP table for mitochondrial coding sequences for the 15 parental strains. Allzle numbering is arbitrary. Table S3. Mitochondrial coding sequence statistics. Table S4. Mitochondrial × nuclear interactions (mt × n) within single environments. To determine the significance of each term, ANOVAs comparing the full model with a model lacking the indicated term were evaluated. Each factor was treated as a random effect. Full model: n + mt + (mt × n). Table S5. Phenotypic variance analysis to show the amount of variance contributed by mitochondrial, nuclear background, and mitonuclear interactions in all growth conditions. Table S6. Mitochondrial × nuclear × environment interactions (mt × n × e). To determine the significance of each term, ANOVAs comparing the full model with a model lacking the indicated term were evaluated. Each factor was treated as a random effect. Full model: n + mt + e + (mt × n) + (n × e) + (mt × e) + (mt × n × e). Table S7. Phenotypic variance of strains with original, synthetic, and all possible mitonuclear combinations across all growth conditions. Student’s t-test were performed to determine whether the difference among strains with original and synthetic combinations is statistically significant. Table S8. Fixed effect model, two-way ANOVA table showing mt × n interactions for each mtDNA exchange between two strains. The P values for genetic terms (nuclear, mitochondrial, mitonuclear epistasis), type of epistasis, and estimated strength of epistasis were provided for each pairwise mtDNA exchange. Table S9. Numbers of significant mitonuclear tests following mtDNA exchanges within and between clades. Table S10. Mitochondrial genotype-phenotype association tests
Genes (5): MT-ATP6 MT-ATP8 MT-CO1 MT-CO2 MT-CO3
